Paper: PMC6915891
Gene lists read by software from the paper's tables and supplementary files (Rummagene). Names were converted to human gene symbols, whatever the organism studied; row order is not kept.

Column: 12904_2019_Article_501.nxml--Center_ID
Caption: Basic information about the home-based end-of-life care programs of the 1**2**  Basic information about the home-based end-of-life care serviceC1C2C3C4C5C6C7C8C9C10C11C12
Genes (8): C4A C2 C9 C6 C12orf57 C5 C7 C3
